Source: Rummagene, which extracts columns of genes from supplementary tables. Genes are given as human symbols even where the study used another organism, and not in the table's order.

Genes (5): RPS13, RPS16, RPS17, RPS18, RPS5
Column: oc6c00852_si_001.pdf-0-S3

Paper: PMC13523502
